Gene lists read by software from the paper's tables and supplementary files (Rummagene). Names were converted to human gene symbols, whatever the organism studied; row order is not kept.

Genes (443): IL3RA FUT5 G0S2 CDC5L REPS1 MPO SGMS1 CR2 CD163 APOL3 PSMD4 CASP8 XCL1 CLC FCGR3B MSR1 LIME1 DGKI TXK KLF12 SYT17 NR0B1 CXCR2 ZNF764 BST1 CYSLTR2 CXCR5 AKT3 CD1E FYB1 BTG3 THADA BCL11B KLF9 TIMM8A ADCY1 NUDT9 KIR2DS1 TAL1 S100A12 PPP1R2 TRAT1 TSC22D3 CHIT1 CYBB MAOB ANOS1 MYO15B MS4A1 FZD2 CD8A SH2D1A CTSW TACSTD2 LEPROTL1 CSF3R IL26 ACACB DNAJB1 ITM2A RPA1 CDC14A CD28 NEFL CD19 GADD45A POLR2J2 CHGB H1-2 SCG2 PTGDR2 MUC3B BIRC5 ALDH1B1 ATG7 HDC ELAPOR1 SRSF7 POMT1 TLE5 TRAPPC9 GSTT1 CD1A SMAD1 SLC16A7 F13A1 IL17A KIR2DS5 PRF1 PLA2G6 MAGEH1 ZNF609 BATF ZBTB16 TRD ADCYAP1 SF1 CD93 FCRL2 MME H4C12 THUMPD1 PCNX1 HS3ST2 IDO1 APBB2 ZFP36L2 USP9Y S1PR5 GNLY ATM CSF1R STX16 CXCR6 TMC6 NUP107 KIR2DS2 NCR1 SPIB IFT38 SLC25A12 CCR9 CDC25C CD72 CALB2 KIR3DS1 ZEB1 SGCB CHI3L2 MGAM CD1C CXCL13 NAP1L4 KAT6A TKTL1 FOXP3 TBXA2R SULT1C2 PVALB HNRNPH1 RAP1GAP PCOLCE2 MYO6 APBA2 DDX50 KIT SH3TC1 SCARB2 ANP32B FLT3LG PRKCQ CD3E MAF PDLIM4 HSD11B1 COCH UBE2L3 GDPD5 ATP9A MEF2C HES1 CTLA4 NCALD TSHR DTNB CD38 CAT DOK5 TPSAB1 OSBPL10 KMT2A TRA PRX VEGFC SLC30A5 MRTFB PREP FDX1 BCAT1 AHI1 PMEPA1 CLEC10A GPC4 CTSK FABP4 TCL1A MS4A6A KLRF1 ME1 SIGLEC5 CD84 RNASE2 IGL SLC25A37 CD70 FPR2 MICAL2 GATA2 FGF18 SEC24C KLRD1 STK39 PASK HRH4 CEACAM8 PRR5 BST2 MAPRE3 HLA-DOB HAUS3 NPR1 EGFL6 PHF10 PHC3 CD96 IL17RA ALPL LIMA1 RORA FCAR KBTBD11 PF4 CRISPLD2 SMAD2 GOLGA8A GALC IFNG FN1 SLC7A8 TINAGL1 CD3D MAP3K1 DDX17 HBEGF BACH2 CDK5R1 EBI3 MMP12 RAI14 BCL2 NFATC4 BLNK ASF1A GZMM PDPN TRAF3IP3 TBCD MYO7A TCTN2 SCG5 DUSP2 IL5RA WDHD1 QRSL1 IL21R SYNGR3 KCNH2 DCSTAMP TECPR2 VASH1 MEFV MPPED1 GZMH DPP4 EWSR1 SMPD3 LRRN3 DNASE2B TGIF1 ZNF528 FAM111A GNG7 PHEX CSF2 EMP1 FRYL RUNX3 OAS3 CD2 LRBA SLC24A3 TBCC CTSG GZMB B3GAT1 KIR3DL1 MARCO APOD SNRPD1 KCNJ15 BORA ABHD2 IL12RB2 ZBTB32 CD3G NEIL3 THBS4 GUCA1A CYLD TIPARP CCL4 BLK DUSP4 PPARG CCR3 SIRPG IGFBP5 DYSF SCN3A TPSB2 CENPF ANK1 ZNF747 GATA3 COLEC12 LRP8 SYNJ1 PCM1 ADGRE1 PTGIS CCL7 GTF3C1 SLC7A10 GM2A TMEM259 KCNK5 COL8A2 LMAN2L DUSP5 ICA1 SKAP1 MRC2 ARHGAP8 ST8SIA1 SLC18A2 THBS1 CD160 CPA3 HELLS CAMLG KIR3DL3 DOCK9 CEP68 ADARB1 LILRB2 PPFIBP2 DHFR FZR1 LTK APOE CCL22 GZMA RCOR3 ICOS ATF2 RRP12 PPM1H CH25H MCM3AP ABT1 RRAD SLC7A6 BCL11A CCL13 FEZ1 NKG7 ZNF22 PTPN13 ZNF91 CLEC5A MADD SLC15A2 SRSF10 MLPH CHI3L1 RPP38 CD6 TRMO HEY1 AQP3 TOX CREBZF MB CXCL5 NFATC3 CCR2 VWA5A CDKN2AIP LTA VAMP2 LDB3 FOXJ1 FPR1 SIGIRR BLVRB CDC7 ZNF205 RBM3 SIAH1 MICAL3 CEACAM3 LCK GLDC SIGLEC6 PTGDS IL22 CCL17 HPGD PRG2 CTNS PPP2R5C SLC39A14 CMA1 PDCD1 CD101 ELANE ABCG2 KLRB1 LAMP3 LDLRAD4 ABCC4 RORC PMCH EZR MS4A4A HPSE EVI5 SLC22A4 GSTA4 CD209 LAIR2 PNOC TNFRSF17 KIR2DL3 CD1B PTGS1 TBC1D5 TNFRSF10C ABCB4 CYP4F3 CCL1 FLI1 MS4A2
Column: Table_2.xlsx-Sheet1-Unnamed_2
Caption: immune cells were obtained from the work of Jérôme Galon et al. (22) ( **Table S2**)  Click here for additional data file

Genes (214): C1R SLC24A3 TGFB1I1 CDH5 CRYAB COX7A1 TRPC1 MYH11 DDR2 CYP1B1 LAMA4 FILIP1 VIM ARHGEF6 MMRN2 SDC2 GJA4 RGMA RBMS1 DZIP1 NDN KCNMA1 BGN HSPB8 LTBP1 NEXN FHL1 FBXL7 DCN BHMT2 FXYD6 STARD9 PCDH18 CDO1 MCC NIPSNAP3B ATP8B2 A2M SYT11 EFS AOC3 SSBP2 FYN MAN1C1 IRAG1 DLC1 GLI3 PLCL1 HTR2A CCN2 CD1D GYPC MAGEH1 RECK LBH CTSK JAM3 FBN1 FRZB ANK2 IGFBP6 MEF2C CREBL2 VCAM1 QKI KLHL5 PDE7B C14orf132 AP1S2 MOXD1 SETBP1 CYSLTR1 AMPH EML1 CCN1 FABP4 EFEMP2 GPC6 ADAMTS3 SERPING1 GNG2 PRKG1 NR2F1 SGCD RARRES2 AKT3 AKAP12 ECM2 SRPX EFEMP1 TCF21 ITPR1 FGF7 EPHA3 RAB31 PDE1A MYLK MYCT1 SLC8A1 IL1R1 COL8A1 ENTPD1 LUM PDE2A IGF1 PEG3 FZD4 CALD1 VEGFC FHL5 BNIP2 CLDN5 IGFBP5 PTGFR EDNRA NR3C1 TAGLN NAP1L3 CACNB2 C1S SPON1 FBLN5 CXCL12 FSTL1 AXL OGN LY86 VWF SASH1 PTPRM ROBO1 PKIG JAM2 RASGRP2 LTBP2 CYYR1 SERPINF1 FMO2 RORA SH3BGRL SLIT2 MEOX1 EMCN SH3BP5 IGFBP7 CSRP2 HSD11B1 GAS1 DPYSL3 HSPB2 PDLIM3 KCNMB1 CCL19 MN1 PDGFRB AEBP1 CLIC2 CNN1 ELMO1 CAV1 BICC1 PKD2 GAS7 MEIS1 PJA2 ABCA8 RASL12 RBMS3 LSAMP SPARCL1 LDB2 GHR RNF150 MAP1B CD36 GNB4 LAMA2 FBLN1 RGL1 TUSC3 ZFPM2 CH25H TIMP3 MAPK10 LGALS1 DAAM2 ADAMTS1 MYL9 CACNA2D3 FNBP1 PHC1 RERG PABPC5 C1QTNF2 ITIH5 CPE COL14A1 HGF TEK SOX17 ARHGAP20 FEZ1 PCOLCE MAP3K3 ASPN PRKAR2B TM6SF1 CDH11 TCF4 KCNJ8 MYO5A MPDZ DIXDC1 EMILIN1
Column: Table_4.xlsx-Sheet1-table_s4_Genes_posesse_spearman_correlation_with_PRIs_over_0_5
Caption: we identified 214 genes with a spearman correlation with PRIs greater than 0.5 ( **Table S4**)  Click here for additional data file

Paper: PMC8155484
